Paper: PMC12171766
Gene lists read by software from the paper's tables and supplementary files (Rummagene). Names were converted to human gene symbols, whatever the organism studied; row order is not kept.

Column: mmc1.docx-0-RBP
Genes (10): HNRNPA2B1 IGF2BP1 U2AF2 ELAVL1 ALYREF TARDBP RBMX RNPS1 HNRNPC CTCF
